Gene lists read by software from the paper's tables and supplementary files (Rummagene). Names were converted to human gene symbols, whatever the organism studied; row order is not kept.

Genes (1815): AP2A2, CRTAP, TXNRD1, HSP90AA1, ZNF384, VDAC1, CPNE3, LSM12, STRBP, COPA, S100A7, ZFR, EFTUD2, FGF2, YARS2, NACC1, LRRC41, IWS1, TSPAN10, DNM2, MORC3, GPS1, NUP205, RUVBL1, TSLIG3B, H2AZ2, MBP, ARIH1, TPX2, MAGOH, TRAPPC6B, TSR1, NIBAN2, MTHFD1, RPS21, MAB21L2, RBBP5, INF2, PCBP2, MSH3, RBM42, COPE, APOC3, CSTF3, NFIC, FHL1, GGCT, RPS11, USP7, FXR1, CYFIP1, RNF40, TPPP, LUC7L2, H2BC21, NPLOC4, UFD1, COL12A1, CCT7, LIMS1, TMPO, POLR1A, SNRNP70, IFNA2, CDK1, CLTCL1, PCK2, STOM, ZW10, RFC2, BCS1L, HDAC1, BUB3, FABP5, ETHE1, CNBP, KIF11, PLOD3, UQCRC2, SMARCE1, ZMYM4, ALDOA, ARFGAP3, EIF3K, UBXN1, DDX17, P3H3, KMT2D, HOOK3, PSMA4, SMARCC2, SLC31A1, MRPL21, INTS2, SMC2, SEC61A1, NQO1, RRP12, STT3A, HBS1L, EIF2S2, VBP1, RNGTT, CAPN1, IGF2R, FUBP3, S100A14, RPL34, DBNL, CTNNA1, RAD23B, SNX9, H1-5, PSME2, DCTN4, COIL, DDX39A, ENO2, CIRBP, EIF5B, RAB14, SRSF1, TRPV2, RBM25, ZC3H14, WDR18, TNPO3, CSRP1, PICALM, EHD1, IDH2, RAB7A, XPC, USP34, ERLIN2, KRT2, POLR2H, HSPA9, NEFL, ANLN, ATP5MG, KHDRBS1, ABCF1, UQCC3, GNB1, ALYREF, GATAD2A, HAT1, RAD18, ELAVL1, COX5A, SUPT5H, SNRPE, ECM1, RBFOX2, ASCC3, MRPS23, RPL4, KIF20B, ATAD5, CCAR2, ACAD9, ATP1A1, RPS3A, RNF20, EMC1, RAB1B, AP3B1, SMARCB1, TBCB, PA2G4, MSH2, RNF2, POLR2J3, ATP6V1E1, PYGB, MIF, TAGLN2, S100A11, DTD1, ANXA2, PSMB8, XRN2, PCF11, RAD21, ALDH2, VPS35L, OSTF1, ARID1B, RPL22, EIF1, TRIP12, ERH, NUP62, SNRPD1, CSRP2, NOC4L, ACOT9, POLA2, MALT1, RBM4, DCAF1, SMARCA5, STAG2, ATP5F1B, POLD1, TOMM40, SERPINB2, KLC1, EIF3F, BLM, CHAMP1, TXN, CORO1B, RNF213, SNRPB2, PSMD14, CLTC, DHX8, PABPC1, TMEM33, NBN, ERC1, KDELR1, STMN1, PSMC4, METTL3, MGLL, COPB1, NNT, HACD3, SEC24A, CPSF7, PSMD11, NCKAP1, AP1S1, SPTBN2, OGDH, HNRNPF, LARP4, CAVIN3, MTCH2, NOP58, CUL5, RPL26L1, MBD3, SNW1, PDCD6IP, MT-ND5, CAMK2B, HBA1, NDUFV2, TBC1D2B, ZCCHC8, TEP1, DDOST, CTNNB1, PRKDC, RTF1, CUX1, CKB, UBTF, UTRN, FOXK1, WDR82, NMNAT1, SAFB2, SF3A2, COPS3, CRNKL1, SCN4A, KAT7, DECR1, LIMA1, UBA2, CCNK, HSP90B1, RPE, MTREX, CDK7, NT5E, ENPP1, RAB3B, KPNA2, NPM1, GBP1, THUMPD1, UBAP2L, RAB10, IMPDH2, PSMA6, ARCN1, RPSA, DSTN, YWHAZ, DCLK2, YLPM1, SWAP70, HMCN2, TP53BP1, PPM1G, POLK, MYADM, HMGB2, RBMX, FIS1, NAT10, TBXA2R, BEND3, MYH4, TEAD1, SPTAN1, EXOC2, THY1, FLNC, ACSL3, PRPF6, CLSPN, MYLK, HNRNPM, USP9X, CANX, TCF20, NCAPG, RRS1, BAG6, ASPM, MVP, PPP1R18, AP1B1, PSPC1, AK1, EEF2, STAT1, POGZ, COL6A3, RPS23, SPRR3, SLC4A7, PRPF8, THOC6, HMGB3, SRSF7, RAB1A, MME, CBX3, SF3A1, FXR2, GAD2, AKAP8, TUBA1C, WRN, DSCC1, OAS3, PSMD13, COL6A1, ARPC3, MTPN, NSMCE3, HNRNPA3, MYH14, SRPRB, ASPH, NT5C2, ZNF326, CPSF2, RPL7A, DNM1, GDI2, IQGAP2, RPL27A, TARDBP, SNRNP200, TXNDC5, ACTL6A, HSP90AB1, ECHS1, FEN1, HSPH1, PARVA, NONO, RPS13, TES, TRIM22, LSM6, TFRC, CDCA2, MAT2A, CSTB, ARPC4, EIF4A3, ILF2, ACTG1, DDX1, PUS1, PRMT5, DLD, MT-ND4, ARHGEF2, ACLY, MAP1B, NOMO1, CUL2, PSMB4, COPZ1, PPP3R1, FH, DYNC1H1, PPP1R12A, SYMPK, CCAR1, GID8, DHX16, RANBP2, PDLIM5, HIRA, GTPBP4, DHX15, RPS7, SON, IARS1, DNAJC9, ROCK1, PARG, VAMP2, FHIP2A, PIAS1, AP3D1, CLTA, PPIH, IGF2BP3, SLC2A1, ARF1, EIF2AK2, RPL29, MAP3K1, ABCE1, NCAPG2, INTS7, RPS3, NEK7, PHGDH, ADD1, ESYT1, RPS28, RPN2, MICAL1, RFC5, NKAP, TMEM214, USP10, ATP1A3, CPSF3, TRMT1L, GOLGA3, HDLBP, RPS4Y2, THOC5, MAPK1, GFPT1, CBX5, NNMT, SMC4, ATP5F1C, TXLNA, ANXA4, EIF1AX, DDX23, SMTN, OLA1, RPL18, CPSF1, PCYT1A, PRPF19, IFIT1, GTF2E1, SAE1, DDX18, RPL13, ADSS2, IDH3A, TOP1, MX1, RIGI, PRMT1, CDC5L, ETFA, CALML5, H2AC20, PTPRB, RPS25, PRDX2, INTS9, HNRNPCL1, PEF1, DYNLL1, DCTN2, EP400, ACTR1A, RPL23, AHSA1, EHD4, MRPS7, STT3B, DSC1, TLK2, FASN, CTR9, CFAP54, INO80, CAB39, G3BP1, NCOA5, RPL32, H1-4, PSMB2, NOP56, YWHAQ, ADSL, CUL4A, SDR9C7, PLOD2, SRSF6, TIMELESS, AP1M1, PYCR2, SERPINH1, NDUFB10, PSIP1, RBM8A, RPL30, COPG1, U2SURP, SF3A3, PARP1, SMARCC1, USP14, DBN1, ZNF93, CTNNA2, PDLIM7, TAF4, TOP2A, PNKP, TUBB6, ATF7IP, FKBP10, NDUFS7, DST, MSN, S100A10, STXBP1, RALY, NOP2, FARSA, AP2A1, NPM3, MCMBP, PGD, ECPAS, RAB5C, PSMC6, DRC2, PSMD3, RPL28, RFC4, NFIB, GTF2I, DNAJA1, LMO7, ELOA, PSMB5, CBX1, CDC73, PAFAH1B2, KIF4A, NUMA1, NSUN2, SLC25A6, KPNA4, SYNE1, MED17, PCNA, SLC25A3, AKR1A1, UROD, NUP93, VAPA, NUP160, DPF2, UBE2L3, MKI67, DAB2, LMNB1, RAN, LETM2, ACTN4, NT5DC2, GTF2H1, EXOSC10, SMARCAL1, LDHA, KDM3B, EPRS1, TXNDC17, EXOSC1, FKBP11, PFKM, CAD, GAPDH, RPL36A, HNRNPAB, CSNK2A2, SLC3A2, MTA1, RACGAP1, RIC8A, OGT, CLIC4, PRKCB, RPL13A, NOL9, FERMT2, PSMA5, RPL11, RB1, RIF1, MBNL1, GOLGA4, TCERG1, SNCA, PPP1CB, RPS27L, AFTPH, ZC3H15, LACTBL1, EIF3E, ANXA1, YIPF5, CKAP5, AQR, EIF2S1, KIFC1, PSMB3, CHD4, UBR5, SLURP1, EIF2B3, MED1, GRPEL1, NBEAL1, EEA1, ALDH1L2, PSMA3, SKIC8, DHX9, HMGB1, TEX10, ZNF638, MDH2, AIMP2, RARS1, DPYSL2, IPO4, SUCLG1, CHAF1A, CAND1, PLAA, PSME3, USP1, RPLP0, RBM5, LONRF2, FLNB, CDC42, MRPS27, INTS1, MAP4, EIF4G1, PSMC2, ERCC3, FSCN1, BARD1, SEC22B, ARF4, NME1, MED24, NDUFB9, TUBB3, COG3, KRT6B, POLR3A, CSE1L, GLYR1, OR3A2, SNRPG, EEF1G, ATP5PB, PUF60, SPTBN1, GSTP1, WDHD1, LGALS3, ACTR2, PTRH2, ATP6V1B2, SCYL1, CDH2, ALDH7A1, SIN3B, CSTF2, JUNB, FBL, RBM10, SMARCAD1, XRCC5, HDAC2, POLE2, TCEA1, ARID1A, POLR2B, HSDL2, RTRAF, KPNA3, TUBB2A, RPS27A, RPA1, NMT1, ERCC4, PRKACA, CWF19L1, USP5, CMPK1, HNRNPA2B1, TLE2, MORC2, PMS1, MARCKS, CAMK2D, THOC1, BPTF, SPTBN5, SYT1, XRCC6, ISY1, NUP58, SMC5, INTS3, FLNA, EIF6, SMARCA2, YWHAG, NBAS, IRF2BP1, INTS8, DDX42, NAA16, COL6A2, KMT2A, SSR3, U2AF2, LRP1, CHCHD3, AASDHPPT, DNAJB4, MRPL28, NAMPT, CUL1, RPS9, IRF2BPL, ATM, YWHAH, KARS1, PDIA3, MBD1, STAG1, GBE1, RCC2, CCT4, SETDB1, ATXN10, STON2, SF1, ZC3H4, RPL17, NASP, DCTN1, RPS17, SMC6, MT-CO2, SMCHD1, CDK12, COTL1, TUBA4A, KLK5, RPA2, EIF4B, LMNB2, CDYL, RPL27, TMTC3, PCCB, SMARCD2, ETV6, PPIA, STAT2, EIF4H, VPS26A, NPC1, RECQL, SLC25A5, AIFM1, HNRNPA0, MLEC, MRPL1, MYOF, GIN1, PUS7, SRCAP, PPWD1, ITGA2, TMEM43, H1-3, RBM14, RPL8, CENPF, MRE11, TMCO1, WTAP, TRRAP, TBL1XR1, SF3B1, MAP2K1, MACROH2A1, LACTB, CTPS1, DEK, MGST3, PGAM1, CDK8, RAC1, CCT6A, GIGYF2, PSMC1, EIF3L, SMU1, DNAH17, MRPS22, PRIM2, MED23, UBE2D2, ACTR3, USP48, MYL12A, PAPSS2, POLR2A, ZNF711, ANXA6, IL36A, RPL38, FSIP2, METTL1, DMD, LMNA, MED15, RPS5, RBM22, G3BP2, TANGO6, PSMB6, DIAPH1, NUP153, S100A6, NDUFS8, INTS4, MYH9, RPA3, COPS5, DKC1, ACO1, TOMM70, NEFM, PHF14, SART1, SCYL2, TLN1, CLPTM1L, PFKL, SFPQ, CMTR1, ATP6V1D, FANCD2, QRICH1, RFC1, CPSF6, CCT3, EXOSC6, PALM2AKAP2, DPYSL3, MAP4K2, CHD1L, ASNS, H3C15, DIS3, ZC3H11A, RFC3, XAB2, RRM1, WDR5, LARP1, SUGP2, PPP3CA, PSMA7, ENAH, RPS14, KRTCAP2, SURF4, TOR1AIP1, KATNAL2, EIF3B, HNRNPA1, HSPA8, EIF3C, NAP1L1, RPL10A, SRP68, VPS35, HNRNPH3, PRPF40A, AHCYL1, CORO1C, TRAM1, CAPRIN1, NAA15, CHD8, SYPL1, GOLGB1, PRP4K, RPL7, MYO1B, ZMYM2, DDX21, CP, CTNNBL1, NR2F2, YWHAB, CNOT1, DHX38, PSMA2, PRDX6, RPL14, UPF1, HELLS, GTF3C3, IPO9, RAB6B, RPL36, APEX1, PWP2, TOMM20, TMSB4X, GCN1, ANXA11, RACK1, DNMT1, ALDH16A1, WIZ, AIMP1, YBX1, TAF3, SLC12A4, CTNND1, KRR1, SUB1, SH3RF2, EIF4G2, KLHL17, THRAP3, LTN1, TRIO, NDUFB5, GTF3C1, PPP2CA, NAPA, TIAL1, CDK2, PFDN5, UAP1, SAP18, RPS19, UACA, RPL21, RANBP6, VCL, SAFB, RPP30, DAXX, LAS1L, UGGT1, CMAS, MMS22L, CPA4, ASAH1, UTP20, UCHL1, SRSF3, CDK2AP1, RPRD2, IFIT3, PES1, CTBP2, TUBB, PRDX5, CD44, H2AC6, MCM3, CHAF1B, H3C1, RCL1, UGP2, EWSR1, NANS, EYA3, HYOU1, INTS11, RPS12, ACBD3, UTP14A, SAR1A, TUBB4B, RAB3A, CAPN2, PDS5B, DLAT, TPM1, TUBB8, TOX4, NUDT21, CAPZA1, GNAI2, DNAH7, RAP1A, SRSF2, TJP2, XPO5, GNB2, P3H1, ERCC5, PARP14, ETF1, MED18, CDC27, POTEE, PDS5A, EHD2, RPL18A, H1-0, SHCBP1, CAPNS1, SMARCA4, PSMD6, SRI, PGK1, CNN2, CS, SUMO1, DBT, RPGRIP1L, SEC31A, SYCP1, ROPN1, ATP2A2, PPIL4, UBA1, CALM1, RAB11A, ALOXE3, KHDRBS3, JUN, TBATA, RELA, PPP2R1A, CDCA7L, GNAO1, ATP5F1A, CTBP1, DIDO1, MYO1D, EXOSC3, HNRNPUL2, DNAJC13, SRRT, PRDX4, RPL12, CSNK2B, SRP72, MED14, SEC23A, FLOT1, CDK13, NIFK, CDKN2AIP, QKI, HSPA4, CAMK2A, SNRPA1, MTDH, HNRNPLL, S100A4, DNAJC8, RNH1, RPL35A, VCP, ALDH1A1, CLIC1, CDC37, RBM12B, ISG15, CCT2, PLIN3, COPB2, BYSL, HNRNPK, TCAF1, HGS, EHMT2, CCDC112, HK1, TRIM33, CDC45, SPCS3, SCCPDH, RCC1, IARS2, MSH6, OPTN, SMARCD1, NUP98, POLR1C, RAD50, SART3, PLS3, SRSF10, SRSF5, P4HB, TGFB1I1, TRMT1, TPI1, SIN3A, SERPINA12, GLT8D1, HNRNPD, PTDSS1, MYO1C, SLC75A1, NELFA, HDGF, RER1, PDIA4, NCAPH2, HNRNPH2, KDELR2, WDR1, EEF1B2, LIG3, EIF3H, BAG2, H4C1, FIP1L1, RBM6, FUS, TASOR, RPS20, LASP1, SSRP1, LARS1, RBBP7, GSDMA, BTAF1, IFIT2, NVL, HNRNPL, RDX, ZNF207, NDUFA9, GSTO1, MNAT1, HSD11B1, SRP14, GGH, SKIC3, GLRX3, MAGEE1, H1-10, LDHB, FARSB, EIF3I, LUC7L3, XRCC1, SSR1, RBM12, SYNCRIP, PBRM1, ATP6V1A, CHD1, USP39, NDUFA5, NSF, MDN1, FOSL1, ANXA7, SRRM2, CDSN, MBD2, YWHAE, HNRNPR, UBE2M, EEF1D, RBM3, NAA25, DRAP1, DAZAP1, DDX27, NEXN, MATR3, RANGAP1, ZNF644, SLC1A5, FNBP4, HNRNPDL, DDX46, ACTR1B, RPS15A, MCTS1, INTS14, NXF1, PFDN2, PRRX1, SMC3, RPL19, MED25, PLRG1, NELFB, UHRF1, SNX18, POLD3, SBSN, HEATR3, SUGT1, IPO5, H2BC14, CSTF1, SNRNP40, COPS4, NDUFS3, RPL15, FOXP1, PFKP, PPP1R14D, PPP4R3A, IK, LYZ, CALB1, DYNC1LI1, TBCD, SSB, CDK11A, SSBP1, LARP7, PKM, EXOSC5, SDHA, ATAD3B, NCAPD3, SBNO1, FLII, TCOF1, KDM1A, PTBP1, SLC1A2, PSMD8, POLDIP3, STAT3, WAPL, ATRX, PMPCB, CRISPLD1, DNAJC7, SRPRA, DDX50, ITGA5, CHTF18, LTA4H, NPEPPS, MYO7B, SRGAP2B, GRHL2, MED16, COPS6, POLE, ANP32B, MYL6, ZMYND8, ACTN1, RCOR1, VIRMA, KPNB1, SOD2, BAZ2A, DPM1, SUMO2, GOT2, PNN, CARS1, SRRM1, DHX37, EIF5, ARPC2, S100A13, ATP13A1, PLP1, CACNA1E, MCM7, CKMT1A, GMPS, MED12, NARS1, STX1B, ATP2B1, CUL3, DDX6, SLFN5, GAK, TMF1, PRPF3, SUN2, DOLK, CHN2, PRKCSH, SNRPD3, TOP2B, ALDOC, PPP1R10, CARM1, POLA1, RNMT, PSMC3, INTS6, UGDH, TUBB4A, CNN1, CHFR, CYB5R1, ASS1, NOC2L, FAM120A, CAMK1G, LRRC59, CAPZA2, HSD17B4, WASHC5, TOP1MT, FNDC3B, ALDH1L1, RBM39, CCT8, NAGK, EIF3A, RPL37A, HNRNPU, RBM15, MLH1, GPKOW, PRPF4, PAICS, IKBIP, RHOC, MBOAT7, MTX2, RRBP1, MMS19, H3-3A, ACTBL2, NCOR2, USO1, SLC4A1AP, PPP2R5C, AFG3L2, GTF3C4, ATP1A2, CLASRP, PSMB7, CXXC1, API5, SLC38A2, PABPN1, HSPB1, SNU13, CUL4B, DRG1, PCNT, HTATSF1, SERPINE1, SRSF9, TPR, LGALS1, TUBA1A, SUPT16H, PSMD12, LAMC1, RPL5, LIG1, PPP1R7, VARS1, RXRB, SMCO2, ANAPC7, SRSF11, HEATR1, SF3B3, CNOT12, EXOSC2, COPS7A, RPS6, RPS18, WBP11, UNC45A, ATP6AP1, ARL6IP4, TRAP1, EXOSC8, NAP1L4, CIT, TAGLN, XPO7, CACYBP, ACSL4, RPL24, NDUFA10, VASP, ADK, SHMT2, ZYX, ACTC1, MED30, CHD2, KTN1, AAR2, LAMP1, EEF1A2, SF3B6, GNL3, HSPB6, SQSTM1, PIEZO1, LNPEP, SLC35B2, NIPBL, SF3B4, SET, PDIA6, VIM, PGRMC1, POLD2, TARS1, SUPT6H, DSC3, TMED9, TNKS, IQGAP1, NCLN, SH3GL2, MCM5, MDH1, TRIM28, CWC22, TPM4, AP3B2, RBMS1, RMDN3, OSBPL8, PLEC, NUCLEOLIN, CREBBP, WFS1, CLUH, HDGFL2, CSNK2A1, SEC24C, SND1, USP15, IMMT, PDLIM4, HNRNPC, KIF23, SYN2, GART, SNRPF, ENO1, LEO1, HSPA2, PLOD1, AP3M1, WDR26, RPS24, TSLIG3A, CALD1, SWT1, TGM2, RBBP4, BOP1, PPP2R2A, LMCD1, MACF1, ARPC5, JUND, RRAS2, XPO1, ECH1, CBR1, PHAX, MYH11, LINGO3, TUBA1B, FUBP1, ELOVL5, GARIN6, ACO2, NFIX, PPIB, RPL6, NCBP1, EIF2S3, UBE3A, AHCY, SRBD1, SF3B2, DYNC1I2, ANPEP, MCM6, ACADVL, FKBP1A, RPL10, KLK7, ACTN2, UBR4, KIF18A, EIF5A, SBDS, CTSD, TJP1, SAMHD1, TRMT112, GINS4, NUP155, PML, PSMD2, DHX30, IFI16, COL1A2, ARPC1B, PCID2, TKT, BAZ1A, VKORC1, SARNP, RAVER1, RBX1, DHX40, LMAN1, ATP6V1F, KIF5B, TRA2A, ZEB1, ACIN1, MYH10, HNRNPH1, GRWD1, SYN1, CYB5R3, DNM1L, RNPS1, FANCI, AARS1, CCDC47, TCIRG1, AHNAK, ACTB, SMC1A, GLUL, PIN1, HNRNPUL1, CRABP2, UBE4B, PAXBP1, DTL, RO60, MYL9, TFDP2, DDX3X, POP1, TNPO1, AP1G1, CAP1, RTCB, SEC61B, BCAS2, DDX39B, UBR1, BZW1, HLA-C, EIF4E, CHERP, EIF3G, CFL1, THOC2, DNAJA2, INA, PITRM1, DNAH5, MAPRE1, CRH, GOLT1B, PAF1, GOT1, ZRANB2, GTF2F1, AP2M1, CAVIN1, HUWE1, ERCC2, LSM2, NES, MCM4, PABPC4, U2AF1, MASTL, PRIM1, EXOSC9, GPR176, HPS5, NME2, KANK2, CCT5, EIF4G3, DDB1, MMUT, NOP9, KIDINS220, SV2A, ILF3, PRPF31, COG1, TLK1, EIF3D, MOGS, ARHGDIA, PARN, PSMD5, DAD1, ESD, PSMA1, BAZ1B, GTF2E2, XPOT, DARS1, PSMC5, ACP1, RPL3, PSMD7, BRD4, RBM17, NEDD8, P4HA2, ZFC3H1, SEC24D, CDK9, PAPSS1, EHMT1, PPP1CA, RBM26, RSF1, ATL3, KIF14, TXNL1, RPS2, CTSA, ATAD2, SQOR, RPL35, BABAM2, ITGB1, PSMD1, HSPA6, KHSRP, MGST1, ANAPC1, EXOSC7, HSPA5, ZBTB20, PHF5A, NACA, ASH2L, TCP1, ANP32E, RPL31, GANAB, RPRD1B, EZR, IPO7, SNRPN, FN1, AP2B1, GLUD1, ZNF24, SNRPD2, PRDX1, CTTN, CPNE1, DDX24, H1-2, TPT1, RUVBL2, TRA2B, UQCRC1, CAPZB, CHD5, NDUFS2, ADNP, EIF4A1, ZC3HAV1, FAM111A, MOCOS, CD2BP2, ERLIN1, BRIP1, MCM2, GRIA4, RPS26, PRC1, CALR, RPS10, COPS2, TALDO1, MAP2K3, BRD2, HERC4, ELAC2, DOCK5, AKR1B1, SERPINB8, NCCRP1, KPNA6, ATP5MF, HP1BP3, MTA2, RPL9, PSME1, MT-ATP6, CAV1, PKD2, ADAR, CLINT1, SSR4, NELFCD, FAM50A, BANF1, SLFN11, SPDL1, RAI14, TAF5, STIP1, TAGLN3, PSMB1, PNPLA6, RPN1, SMARCA1, RPS4X, TRPM7, SEC13, DMBT1, PCBP1, EIF3M, RPS8, SCAF1, RSU1, UQCRFS1, GSS, CASP10, CHD3, P4HA1, ALOX12B, SUCLA2, CKAP4, ANXA5, NCAPD2, ZBTB7A, SLC38A10, OSTC, RPS16, MYBBP1A, HCFC1, PELP1, RPL23A, PCBP3, SCAF8, GATAD2B, IVL, NDUFV1, ATP2B4, DDX5, RPLP1, KIF22, ABAT, TRIM25
Column: EMS114727-supplement-Supplementary_table_1.xlsx-iPOND_log2_norm_iBAQ_quant-Unnamed_3
Caption: reverse database, only identified by site and common contaminants. Proteomics data are supplied in **Supplementary Table 1**

Paper: PMC7856100
